Paper: PMC12162692
Gene lists read by software from the paper's tables and supplementary files (Rummagene). Names were converted to human gene symbols, whatever the organism studied; row order is not kept.

Column: Table2.xlsx-Sheet1-Unnamed_0
Genes (14): ACTB, APOE, C3, CXCL17, EGR1, FOS, IL17A, IL19, IL6, LRG1, MMP9, S100A8, S100A9, TREM2
